Source: Rummagene, which extracts columns of genes from supplementary tables. Genes are given as human symbols even where the study used another organism, and not in the table's order.

Genes (63): ALAD ALAS1 ALAS2 AP3D1 ASIP BCL3 BLVRA BRSK1 CASR CDKN2D COX10 COX15 CPOX CYP24A1 CYP27A1 CYP27B1 CYP2R1 DCT DDB2 ERCC2 ERCC3 ERCC4 ERCC5 ERCC6 ERCC8 EXOC2 FECH FEN1 GC GMPS GPR143 GPX1 HERC2 IL12A IL12B IRF4 IVL KITLG MAPK8 MC1R NCOA1 NFE2L1 OCA2 PAICS POLD1 PPOX RELA REV1 RPAIN RXRA RXRB SCARA3 SERPINB13 SLC24A4 SLC24A5 SLC45A2 SMAD3 TPCN2 TSPO TYR TYRP1 UBE4B VDR
Column: v1.xml-Table_2-Gene

Genes (8): BCL3 CASR CYP2R1 DCT DDB2 ERCC6 PAICS REV1
Column: v1.xml-Table_3-Gene

Paper: PMC5087916
